Paper: PMC8492901
Source: Rummagene, which extracts columns of genes from supplementary tables. Genes are given as human symbols even where the study used another organism, and not in the table's order.

Column: main.pdf-2-NA
Genes (8): SNU13, RACK1, XK, MTREX, ATP5PO, RTRAF, ERO1A, RETREG3

Column: main.pdf-3-Human_hub_proteins_out_of_top_10_1
Genes (5): XK, SNU13, TIMM29, WASHC4, ATP5MG
